Gene lists read by software from the paper's tables and supplementary files (Rummagene). Names were converted to human gene symbols, whatever the organism studied; row order is not kept.

Genes (1291): A4GALT ABCA1 ABCA10 ABCA5 ABCA6 ABCA8 ABCC4 ABCC9 ABCG2 ABHD13 ABHD14A-ACY1 ABI3BP ABRAXAS1 ACKR3 ACOX2 ACSBG1 ACSF2 ACSS2 ADAM9 ADAMTS6 ADAP1 ADARB2 ADD3 ADGRB2 ADGRL1 ADGRL4 ADORA1 ADORA2A AHI1 AHRR AKAP11 AKAP12 AKAP6 AKAP9 ALCAM ALKBH8 ALMS1 AMIGO2 AMY2B ANGPT1 ANGPTL4 ANK1 ANKRD1 ANKRD12 ANKRD26 ANKRD29 ANKRD31 ANKRD36 ANKRD36B ANKRD36C ANO3 ANTXR2 ANXA6 AOX1 AP1M2 APC APCDD1L APLP1 AQP9 AR ARAP2 ARHGAP29 ARHGAP42 ARHGAP5 ARHGEF16 ARHGEF38 ARHGEF6 ARID4A ARID4B ARL13B ARL14 ARL5B ARL6 ARRDC4 ASAH2B ASNS ASPM ATAD5 ATF3 ATG4C ATL1 ATM ATOH8 ATOSA ATP10B ATP11C ATP2B1 ATP6V0A4 ATP6V1C2 ATP7A ATP8A1 ATP8A2 ATP8B2 ATR ATRX AXL AZGP1 BACH1 BAZ2B BBOF1 BBS10 BBS7 BCAP29 BCHE BCLAF1 BCLAF3 BDNF BDP1 BEND6 BIN1 BLTP1 BLZF1 BMI1 BMP2K BMP4 BNIP3L BOD1L1 BRCA2 BRD10 BRIP1 BRSK1 BTBD8 BTC C12orf75 C1GALT1 C1QL1 C1QTNF1 C1S C21orf91 C5 C5AR1 C6orf52 CA8 CACNG8 CADM3 CALU CAMSAP2 CAMSAP3 CAPRIN2 CAPS2 CAPZA2 CARD16 CASP14 CASP8AP2 CBS CCBE1 CCDC112 CCDC138 CCDC14 CCDC144A CCDC15 CCDC158 CCDC169 CCDC18 CCDC186 CCDC39 CCDC68 CCDC7 CCDC80 CCDC82 CCDC85A CCDC88A CCL20 CCN1 CCN2 CCN4 CCNE2 CCNL1 CCNT2 CCPG1 CD164L2 CD2 CD274 CD2AP CD36 CD70 CD82 CDC50A CDH10 CDH11 CDH13 CDH2 CDH6 CDK6 CDKN1C CDYL2 CEACAM1 CEACAM6 CEBPZ CEMIP2 CENPC CENPE CENPF CENPK CENPQ CENPU CEP112 CEP128 CEP135 CEP152 CEP162 CEP170 CEP290 CEP295 CEP350 CEP55 CEP70 CEP85L CERCAM CES4A CFAP44 CFAP54 CFAP58 CFAP70 CFAP97 CFH CGB8 CHCHD10 CHD1 CHD5 CHD9 CHDH CHIC1 CHM CHML CHRM3 CHST2 CHST6 CHURC1-FNTB CIAO3 CIP2A CIRSR CKAP2L CLCA2 CLDN12 CLEC2B CLGN CLHC1 CLIC3 CLK1 CLK4 CLXN CMKLR1 CNR1 CNRIP1 CNTNAP1 CNTNAP3B CNTRL COL12A1 COL16A1 COL1A2 COL28A1 COL4A4 COL6A1 COL6A2 COL6A3 COL7A1 COL8A1 COMMD8 COPS2 CP CPA4 CPAMD8 CPAP CPEB4 CPED1 CPLANE1 CPNE8 CPQ CREB1 CREBRF CRISPLD1 CRISPLD2 CTSF CTSO CUL4B CUL5 CWC22 CWF19L2 CXCL2 CXCL3 CXCL8 CXCR4 CYC1 CYLC2 CYP19A1 CYP1A1 CYP1B1 CYP27B1 CYP39A1 CYP4F12 CYP4F3 CYP4V2 CYP4Z1 CYSTM1 DAB2IP DAPP1 DBNDD2 DCBLD2 DCLK1 DCN DCPH1 DCUN1D1 DCXR DDIT4L DDX60 DDX60L DEFB1 DEK DENND1B DEPDC7 DHRS13 DHRS9 DHX36 DIO2 DIP2C DIPK1A DIS3 DISC1 DISP2 DLC1 DLX2 DMTF1 DMXL1 DMXL2 DNAI4 DNAJB4 DNAJC2 DNAJC22 DNTTIP2 DOCK10 DOCK11 DOCK2 DOP1A DPY19L4 DPYSL3 DST DTX4 DYNAP DYNC2H1 DYNLT3 DZIP1 DZIP3 ECHDC1 ECI1 ECSIT EDA2R EDIL3 EEA1 EEIG2 EFCAB13 EFCAB7 EFEMP2 EFHD1 EGR3 EHD3 EHF EIF5A2 EIF5B ELAVL2 ELMOD2 ELOVL4 EMB EMC2 EML5 ENPP1 ENPP2 ENPP4 ENPP5 EPB41L5 EPHA4 EPHA5 EPHB2 EPHB3 EPN3 ERBB3 ERBIN EREG ERGIC2 ERO1B ESCO1 ESF1 ETAA1 ETNK2 ETV1 EVI2B EXOC5 EXOC6 F12 F2R F2RL2 F3 FABP4 FAM111B FAM13B FAM167A FAM171B FAM76B FANCM FAP FAR1 FASN FAT4 FBLN2 FBLN5 FBN1 FBXO30 FER FERRY3 FGD4 FGF1 FGF13 FGF2 FGFBP1 FHL1 FHL2 FIBIN FILIP1L FKBP10 FKBP7 FLG FLVCR2 FMN2 FMO2 FN1 FOXP2 FPR3 FRMD3 FRMD4A FRMD6 FRMPD4 FRY FSD1L FSIP2 FYN G0S2 G2E3 GABPA GABRG1 GABRQ GALNT1 GALNT15 GASK1B GBP1 GBP3 GCAT GCC2 GCNT1 GDA GDPD3 GEM GEN1 GGT1 GHR GIN1 GJA1 GLIPR1 GLIS1 GLIS3 GMFB GNG11 GNG2 GNRH1 GOLGA4 GOLGA8A GOLGA8B GOLGA8T GOLGB1 GOLIM4 GORAB GPAM GPR137C GPR173 GPRC5C GRAMD2A GRB10 GRB7 GRIK2 GSDME GUCA1B GULP1 GXYLT1 HAS2 HAUS6 HBEGF HDAC9 HDX HECTD2 HEPHL1 HES7 HIF1A HLA-DOB HLTF HMCN1 HMGA2 HMGN5 HNF4G HNMT HNRNPH2 HNRNPU HPGD HSD11B1 HSD17B11 HSD17B2 HSPA13 HTRA1 HYCC1 ICAM1 ICAM2 ICE2 ID3 IDUA IFI44 IFI44L IFIT2 IFIT3 IFIT5 IFT74 IFT80 IFT81 IFT88 IGFBP3 IGFBP7 IGFL2 IGIP IKZF2 IL18R1 IL1A IL1B IL33 IL33R IL6ST ING3 INKA2 INSIG2 INSYN2B IQCN IRF9 ITGA1 ITGA2 ITGA4 ITGB1 ITGB3 ITPK1 IVL JCAD JMJD1C JRKL KATNAL2 KAZALD1 KBTBD8 KCNIP3 KCNIP4 KCNJ15 KCNK5 KCNT2 KDELR3 KDF1 KIAA0825 KIDINS220 KIF14 KIF18A KIF20B KIF21A KIF21B KIF26A KIF3A KIF5B KITLG KLF12 KLHDC1 KLHDC7A KMO KNL1 KPNA5 KRR1 KRT34 KRT8 KRTCAP3 KTN1 LACC1 LAGE3 LCA5 LEF1 LEMD1 LGALS9C LHFPL6 LHX1 LIFR LIG4 LIPE LLGL2 LMAN1 LMNTD1 LOX LPAR1 LPAR5 LPAR6 LRP1 LRRC2 LRRC34 LRRC36 LRRC40 LRRC49 LRRC8C LRRCC1 LRRIQ1 LRRK1 LRRK2 LSP1 LTBP1 LTN1 LUC7L3 LUM LYSMD3 LYST MAB21L3 MACC1 MACROD1 MANEA MAP1B MAP3K2 MAP4K5 MAP7D3 MAP9 MAPK4 MARCKS MATN3 MB21D2 MCF2 MCOLN3 MCRIP2 MDGA1 MECOM METTL14 MGAT4A MGP MICU2 MIER3 MIGA1 MIOS MIS18BP1 MKLN1 MKNK2 MME MMP16 MMP19 MMP2 MNS1 MNX1 MORC3 MOSMO MPDZ MPP7 MRC2 MRPL11 MSANTD4 MSRB3 MTERF1 MTMR7 MTREX MUC15 MUC21 MUC5AC MUC5B MVD MVK MYBL1 MYEF2 MYH15 MYLIP MYLK MYO15B MYO5A MYSM1 N4BP2 NAALADL2 NALF2 NANOS1 NAV3 NBEA NBEAL1 NBN NEB NECTIN3 NEDD4 NEDD9 NEGR1 NEK1 NEK7 NEMF NETO1 NEXN NFE2L3 NFKBIZ NHS NID2 NIPBL NKTR NLRC3 NLRP1 NME5 NMUR2 NOL8 NOSTRIN NOX5 NPAT NPHP3 NPNT NPY1R NR1D2 NR1I3 NR2F1 NRCAM NRG1 NRIP1 NRP1 NT5E NTF3 NTNG1 NUAK1 NUCB2 NXF3 NXNL2 NXPE3 OBI1 ODF2L ODR4 OLAH OMD OSBPL8 OTUD6B OXR1 OXTR PADI4 PAG1 PAPPA PAPSS2 PARM1 PARP11 PARP8 PCDH1 PCDH7 PCDH9 PCDHA12 PCDHAC1 PCDHGB5 PCM1 PCMTD1 PCNX4 PCYT2 PDCD1LG2 PDE1C PDE5A PDGFRL PDK4 PDS5B PDZK1 PECAM1 PGM3 PHF20L1 PHF3 PHIP PHLDB2 PIBF1 PIK3C2A PIM3 PITX1 PJA2 PKIA PLA2R1 PLAG1 PLAT PLCB4 PLEKHG6 PLEKHH2 PLGLB2 PLK2 PLLP PLOD2 PLP1 PLPP2 PLPP4 PLXNC1 PMP22 PMS1 PNISR PNMA2 PNN POF1B POLDIP3 POLK POLR1F PON2 POPDC1 POSTN POT1 PPARGC1A PPARGC1B PPFIA4 PPIG PPIP5K2 PPP1R16B PPP1R1B PPP1R9A PRDM8 PREX1 PRG4 PRKAA2 PRKACB PRKG1 PRKG2 PROS1 PRPF39 PRR15L PRR16 PRR5-ARHGAP8 PRRX1 PRTFDC1 PRUNE2 PSG1 PTAR1 PTBP2 PTCH1 PTGER2 PTGFR PTGIS PTGS2 PTPN22 PTPRQ PTX3 PYROXD1 PYROXD2 QPCT RAB11FIP4 RAB27B RAB31 RAB40A RAB8B RAC3 RAD50 RANBP2 RAPGEF6 RAPGEFL1 RASEF RASSF5 RASSF8 RB1CC1 RBAK RBM25 RBM41 RBMS3 RBPJ RCAN2 RDX REC8 RECQL RESF1 RETREG1 REV3L RFX8 RGL1 RGPD4 RGPD5 RGS2 RGS3 RGS7 RHOU RICTOR RIF1 RIGI RIOK2 RLF RMDN2 RND3 RNF157 RNF180 RNF212 RNF31 RNF6 RNPC3 RO60 ROCK1 ROCK2 ROR1 RORA RORC ROS1 RPAP3 RPGR RPGRIP1L RPP21 RPS6KA2 RPS6KC1 RRAD RRM2B RSF1 RSPO2 RTL8C RTN1 RTN4R RUFY2 RUNX2 RXFP1 RYR2 S1PR1 S1PR3 SACS SALL1 SAMD5 SAMD9 SAMD9L SAMSN1 SAMTOR SAPCD2 SASS6 SCAF11 SCAMP1 SCARA3 SCD SCEL SCN9A SCOC SCRN3 SEC62 SECISBP2L SELENOP SEMA3A SEMA3C SEMA3D SEMA4B SENP6 SENP7 SERINC1 SERPINA3 SERPINE1 SERPINE2 SERPING1 SERPINI1 SESN3 SETX SGCB SGMS2 SGO2 SH3BGRL2 SH3BP1 SHC3 SHISA2 SHLD2 SKIC3 SKIL SLC14A1 SLC16A12 SLC16A13 SLC16A6 SLC16A9 SLC1A1 SLC25A27 SLC25A36 SLC26A2 SLC26A7 SLC28A1 SLC2A13 SLC2A14 SLC30A4 SLC30A9 SLC38A4 SLC3A1 SLC46A3 SLC52A3 SLC7A11 SLC7A2 SLC8A1 SLC9A2 SLCO4A1 SLF1 SLFN5 SLIT3 SLITRK4 SLITRK6 SLK SMARCA1 SMARCA4 SMARCAD1 SMARCD2 SMC2 SMC3 SMC5 SMC6 SMCHD1 SMIM14 SMIM5 SMPDL3A SNAI1 SNAI2 SNAPC1 SNCA SNX10 SNX13 SNX16 SNX18 SOCS4 SORBS2 SORCS3 SOWAHB SOX5 SP140 SP6 SPATA18 SPATA6 SPDL1 SPEF1 SPEF2 SPINK13 SPINK5 SPOCD1 SPOCK1 SRBD1 SREBF1 SRFBP1 SRGN SSTR1 STAC2 STAG2 STC2 STEAP1 STEAP2 STEAP4 STK38L STON1 STRA6 STXBP3 STXBP5 STYK1 SUCO SULF1 SULT1B1 SUSD2 SUZ12 SWT1 SYCP2 SYNE1 SYNE4 SYT1 SYT11 SYTL2 SYTL5 TAB3 TACC2 TAGLN TBC1D15 TBC1D19 TBC1D32 TBC1D8B TBK1 TCEA3 TCEAL1 TCEAL9 TCF4 TCN1 TDRD9 TEC TENM2 TENM3 TENT5B TEX9 TFEB TFPI TGFB2 TGFBI TGFBR3 TGM1 THOC2 THRB THSD1 TLL1 TLR3 TM6SF1 TMEFF2 TMEM106B TMEM132B TMEM156 TMEM158 TMEM178B TMEM255B TMEM263 TMEM45A TMEM45B TMEM67 TMEM92 TMF1 TMOD2 TMPRSS11E TMT1A TMTC3 TMX3 TNFAIP3 TNFAIP6 TNFRSF11B TNFRSF21 TNIK TNPO1 TNR TOX TP53AIP1 TPR TPRN TRDMT1 TRHDE TRIB2 TRIB3 TRIM2 TRIM23 TRIM31 TRIM36 TRIM39-RPP21 TRIM46 TRIM47 TRIM7 TRIP11 TRIQK TRMT10C TRNT1 TRPC1 TRPC4 TRPM7 TSC22D3 TSGA10 TSPAN15 TSPAN18 TSPAN2 TSPAN5 TTC14 TTC3 TTC33 TTK TTLL7 TUT7 TWF1 U2SURP UACA UBA6 UBE2Q2 UBLCP1 UBXN10 UCN2 UFL1 UFM1 UGDH UGGT2 UNC5B UNC5D UPB1 UPF2 USO1 USP15 USP16 USP25 USP34 USP45 USP47 USP53 USP8 UTRN VAMP4 VCAN VEPH1 VGLL3 VIM VPS13A VPS13C VPS50 VWA1 VWDE WASHC4 WBP4 WDHD1 WDR17 WDR35 WDR89 WFDC2 WIPF1 WNT5A XAF1 XRCC4 XRN1 YES1 YJEFN3 ZBED11 ZBED8 ZBTB33 ZBTB38 ZBTB41 ZBTB6 ZBTB7C ZC2HC1A ZC3H11D ZC3H12C ZC3H13 ZC3H15 ZDBF2 ZDHHC17 ZDHHC21 ZEB1 ZEB2 ZFP37 ZFYVE16 ZGRF1 ZHX1 ZMYM2 ZNF10 ZNF100 ZNF107 ZNF112 ZNF117 ZNF12 ZNF136 ZNF141 ZNF146 ZNF148 ZNF160 ZNF180 ZNF182 ZNF195 ZNF221 ZNF224 ZNF226 ZNF229 ZNF23 ZNF25 ZNF254 ZNF260 ZNF28 ZNF280C ZNF280D ZNF281 ZNF283 ZNF284 ZNF292 ZNF300 ZNF302 ZNF326 ZNF33A ZNF33B ZNF34 ZNF37A ZNF420 ZNF430 ZNF432 ZNF441 ZNF461 ZNF469 ZNF480 ZNF502 ZNF518A ZNF518B ZNF529 ZNF559 ZNF567 ZNF568 ZNF583 ZNF585B ZNF594 ZNF596 ZNF600 ZNF605 ZNF624 ZNF638 ZNF644 ZNF654 ZNF675 ZNF681 ZNF699 ZNF761 ZNF765 ZNF770 ZNF780B ZNF782 ZNF800 ZNF804A ZNF83 ZNF84 ZNF841 ZNF845 ZNF91 ZNF92 ZNG1E ZPLD1 ZRANB2 ZSWIM5 ZZZ3
Column: supp_gr.201624.115_Supplemental_Table_S1.xlsx-Sheet1-GeneSymbol
Caption: Supplemental Material

Paper: PMC5052043
